Paper: PMC6462812
Gene lists read by software from the paper's tables and supplementary files (Rummagene). Names were converted to human gene symbols, whatever the organism studied; row order is not kept.

Column: PATH-247-422-s004.docx-0-Target
Caption: sequence contained the shRNA oligonucleotide added to the 5′ tail (see supplementary material, Table **S1**)  Table S1. PPARA shRNA primer sequences Table S2. Details of primary antibodies used for western blotting Table S3. Primer sets used for RT‐qPCR assays Table S4. Details of primary antibodies and antigen retrieval used for immunohistochemistry  Click here for additional data file
Genes (5): EGFR GFAP MYC NES SOX2

Column: PATH-247-422-s004.docx-1-Taqman_assay_on_demand_target
Genes (5): ACOX1 GAPDH NES PPARA SOX2
